Paper: PMC11504892
Source: Rummagene, which extracts columns of genes from supplementary tables. Genes are given as human symbols even where the study used another organism, and not in the table's order.

Column: biomedicines-12-02404.nxml-Table_1-Genes
Genes (22): BNC2, C5orf24, CDH11, CTNND2, DHX9, EIF5A2, ELMOD2, ESR1, MAB21L2, MBNL2, MGA, NR2C2, PPM1L, RGL1, SERINC5, SLC5A3, SLC8A1, TADA2B, TMTC2, TSC22D2, ZFHX4, ZNF236

Column: biomedicines-12-02404.nxml-Table_1-Unnamed_2
Genes (22): C21orf91, CASZ1, CDK8, CIPC, DIP2A, ELMOD2, ETNK1, FHIP2A, KLHL42, POLR3G, PPM1L, PTEN, RPS6KA6, SERINC5, SLC2A13, SLC5A3, STRADB, TET2, TNFAIP1, TP53INP1, TSLIG3A, USP9X

Column: biomedicines-12-02404.nxml-Table_1-Unnamed_3
Genes (21): ATP11C, B3GNT5, CDK8, CHORDC1, COL19A1, CREBRF, ETNK1, KCNJ2, KLHL42, LARP1, LEF1, LSM12, NAB1, OTUD4, PHF3, POLR3G, RHOQ, RPS6KA6, SLC7A11, STK39, TET1

Column: biomedicines-12-02404.nxml-Table_1-Unnamed_4
Genes (22): ATP11C, BAG4, CLASP2, E2F7, LARP1, LEF1, LSM12, NAP1L5, NHS, NUS1, OSBPL11, PEX13, PITPNC1, PLEKHM3, SLC25A16, SLC30A7, STK39, STRBP, TET3, TNRC6B, UBN2, ULK2

Column: biomedicines-12-02404.nxml-Table_1-Unnamed_5
Genes (22): ALDH5A1, BAG4, BLOC1S2, CAMSAP1, FBXO28, GNA13, GSK3B, HOOK3, KIAA0232, MAB21L1, MTM1, NAA15, NAP1L5, SLC25A36, SMAD1, SYT10, TIMCC, TMC7, TNRC6B, UBN2, ULK2, USP3

Column: biomedicines-12-02404.nxml-Table_1-Unnamed_6
Genes (22): BRWD1, CAMSAP1, CEP350, COL10A1, EIF2S1, EPC2, FBXL19, FBXO28, FRMD4B, KIAA1217, NLK, NR3C1, PLEKHH1, PLOD2, REEP3, RSPRY1, SMAD1, SULF1, TIMCC, TMC7, ZNF608, ZSWIM6

Column: biomedicines-12-02404.nxml-Table_1-Unnamed_7
Genes (22): ADM, BAZ2A, BBX, CDK6, COL10A1, CREB1, EPC2, ERLIN1, HPSE2, IQCJ, LOXL2, MTDH, NLK, PARPBP, PFKFB2, PLEKHH1, RSPRY1, SLC45A4, UBE2G1, UBR3, ULK1, ZIC5

Column: biomedicines-12-02404.nxml-Table_1-Unnamed_8
Genes (21): AMMECR1L, BACC1, CBL, DMXL2, DOLPP1, ERLIN1, IQCJ, ITGB1BP1, KDM1B, LOXL2, MAPK1, MED19, MFN2, MSMO1, NEO1, PARPBP, PIM1, RC3H1, SEC24C, ZFAND3, ZIC5
